Paper: PMC13566798
Source: Rummagene, which extracts columns of genes from supplementary tables. Genes are given as human symbols even where the study used another organism, and not in the table's order.

Column: v1.xml-Table_3-Protein
Genes (7): ABI2, PSMD5, SMIM15, C9orf85, CROCC, GMPPA, ZNF787
